Paper: PMC10702220
Gene lists read by software from the paper's tables and supplementary files (Rummagene). Names were converted to human gene symbols, whatever the organism studied; row order is not kept.

Column: fmolb-10-1321956.nxml--MMP
Caption: Accordingly, MMPs are categorized into gelatinases, collagenases, stromelysins, matrilysins, membrane-type MMPs (MT-MMPs), and others (**Table1**)  Members of the human MMP family, and their domains and extracellular substrates (Sternlicht and Werb, 2001; Overall, 2002; Visse and Nagase, 2003; Nagase et al., 2006)MMP-2MMP-9MMP-1MMP-8MMP-13MMP-3MMP-10MMP-11MMP-7MMP-26MMP-14MMP-15MMP-16MMP-24MMP-17MMP-25MMP-12MMP-19MMP-20MMP-21MMP-23MMP-27MMP-28
Genes (18): MMP10, MMP12, MMP13, MMP14, MMP15, MMP16, MMP17, MMP2, MMP20, MMP23B, MMP24, MMP26, MMP27, MMP28, MMP3, MMP7, MMP8, MMP9
